Source: Rummagene, which extracts columns of genes from supplementary tables. Genes are given as human symbols even where the study used another organism, and not in the table's order.

Genes (41): ITGBL1, DPT, FXYD2, BICC1, CLDN10, LUM, THOP1, LBH, PDGFD, PALLD, C1orf198, CD24, EPHA3, EPCAM, SOX9, THBS2, DKK3, COL4A1, C7, MGP, COL1A2, AKR1B10, CCDC146, FBLN5, AQP1, ENPP2, CCL20, SRPX, FAT1, DCDC2, PLCXD3, GEM, EFEMP1, CYP2C19, CXCL6, CHST9, COL3A1, STMN2, COL1A1, COL6A3, SLC12A2
Column: cmh-2024-0047-Supplementary-Table-2.pdf-0-ID

Genes (38): NMRK1, GALK2, HK2, HSPBAP1, UROS, ADRM1, HSPD1, CKM, PDZK1, BDH2, RACK1, CAPN2, AIF1L, NUP62CL, PPIH, HBZ, CIAO1, GATD3, ODC1, KLHL1, HPCA, LYPLA1, PSME3, PRTFDC1, HEXIM1, APOBEC3C, TTC1, SAE1, GCK, NME1, PRDX3, SYTL2, UAP1, TBCC, UBA3, HMGN5, SNX4, HVCN1
Column: cmh-2024-0047-Supplementary-Table-3.pdf-0-Unnamed_3

Genes (35): TGM4, DNAL4, CZIB, CBR3, FIS1, KRT8, IFIT5, PPIA, GSTO1, NAT9, RUVBL1, NUDT5, TNFAIP8, NTAQ1, TMEM222, TPMT, ATG4B, NSDHL, GLO1, GADD45G, CYB5R3, UBE2D1, XRCC4, RPLP2, CFL2, NUDT22, USP5, HACL1, PHGDH, TMEM167B, ELOB, NNMT, RUVBL2, CSTPP1, FEM1B
Column: cmh-2024-0047-Supplementary-Table-3.pdf-1-Unnamed_3

Genes (36): GLUL, SEC13, FMO3, KCTD14, GRHPR, SAMHD1, PKIA, UBE2C, SHCBP1, DNAJA4, GMPR, FKBP5, CCT7, GPD1, SCIN, ADH5, FCGR3A, RNPEP, CINP, IGL, NAE1, ANXA6, PAPSS1, BCCIP, AKR1A1, AKR1C4, ACO1, RABGGTB, GPR119, ISOC2, FKBP4, PCBD1, CASQ2, PFKFB3, PDCD5, STIP1
Column: cmh-2024-0047-Supplementary-Table-3.pdf-2-Unnamed_3

Genes (37): GCLM, CATIP, NFKB1, VAT1L, CTBP1, ACTN4, PNMT, CAMP, PPM1A, PPP2R1B, ALDH4A1, AAGAB, TRIP10, CIMIP4, UBE3A, PTP4A2, MSN, SPART, PFKP, PLCD1, METTL16, PTGR2, RFPL3, UPP2, TOM1, E2F2, YWHAQ, PILRA, SHQ1, LTA4H, CABS1, RAB1B, LZTFL1, GART, EIF2B1, NAP1L1, PIK3CB
Column: cmh-2024-0047-Supplementary-Table-3.pdf-3-Unnamed_3

Genes (36): ASMTL, GDI2, MAGEA9, EPB41, USO1, TGM1, HGS, UBA1, ATP6V1C2, HK1, NADSYN1, PSMD5, ACSBG1, ANKHD1, MCM6, FAM120B, CLIC4, NASP, MUC20, ILKAP, GALE, EIF4EBP1, FMO5, OGFOD1, DDB1, STAU2, PRUNE1, ALDH1L1, CCT5, TCP11L1, HENMT1, PMM2, TKFC, SPR, AK5, NME8
Column: cmh-2024-0047-Supplementary-Table-3.pdf-4-Unnamed_3

Genes (37): PACSIN1, CPNE1, DAP, RTN1, MAT2B, USP4, RECQL, GSTZ1, GPS1, AKR7A3, GAB1, DAB1, BIN1, CCT8, IMPDH2, PEPD, EXOC3, CPNE3, MTHFD1, RRM2, UBE2N, PANK1, APPL1, COPE, ENOPH1, APPL2, EEF1G, PRDX4, FAF2, LAMTOR5, IL22, KCTD9, FAP, CENPK, PHYHIPL, PPM1G, HSPA2
Column: cmh-2024-0047-Supplementary-Table-3.pdf-5-Unnamed_3

Genes (35): NAP1L5, SRRT, ALOX5, BCAT1, NCK1, PGP, CASTOR2, DHX32, APRT, PFKL, EXOSC7, PGM2L1, DNAJC12, ACSL4, RBM39, GPT2, POLB, AHCYL1, PGBD1, MYLK, ADPRHL1, MSI1, GRPEL2, SRR, SLC39A10, ARHGAP17, PQBP1, GFOD1, DIABLO, CT55, COMT, CAT, ATG4A, BTN3A3, RAB9B
Column: cmh-2024-0047-Supplementary-Table-3.pdf-6-Unnamed_3

Genes (35): IDH1, SUFU, ANXA9, CRYM, NPIPA8, SRGAP1, AVEN, PCBP2, PGD, ESD, L3HYPDH, GCLC, HERC3, BCL2, SPANXN3, NCKIPSD, THOP1, HBE1, TBC1D9B, RNH1, NUDT18, VCF2, FARSB, PREPL, CPNE2, DOHH, GDI1, ALDH9A1, MAGEA6, OGA, SMPX, CAMKK2, NAMPT, SPEG, NDUFS3
Column: cmh-2024-0047-Supplementary-Table-3.pdf-7-Unnamed_3

Genes (36): AKR1C2, SRM, HK3, ACOT7, ISG15, RBP1, PFN2, PSMB6, CLIC1, SNX9, SCG3, CPT1A, STUB1, MAT2A, ALDH1A1, IL36A, HRAS, PDCD2, C19orf73, KLHL14, PSMD7, RTCA, DHRS1, PRMT5, TRIM16, GLRX, ATP6V0D1, ASB9, PSMC3, ATIC, DCN, MAP2K2, AK1, CRNN, ZNF783, NLN
Column: cmh-2024-0047-Supplementary-Table-3.pdf-8-Unnamed_3

Genes (36): CCDC6, KDM1A, HOPX, CASK, DNAJC7, SCLT1, GBP2, SPP1, PRKAR2B, HDDC2, ECE2, VAT1, FTH1, NCALD, SHCBP1L, CCDC184, REEP5, TACC1, GGA3, NCF1, PGK1, SEC14L3, IGL, LGALSL, NUDCD1, UNC45A, WARS1, SH3D19, DHFR, SUCLG2, ALDH1A3, KIZ, FBXO21, RPSA, GARIN1A, CNST
Column: cmh-2024-0047-Supplementary-Table-3.pdf-9-Unnamed_3

Genes (37): KARS1, XDH, FKBP15, USP7, HSPA6, TTC9, PPA1, OGDH, PAK3, CFAP36, AKAP8L, PEA15, PDE1B, TXLNB, PDK1, TLK1, MAGEA1, HACE1, PDIA2, HSD17B4, CALML6, TXNL1, MAGI1, GPHN, SFMBT2, HSPA12A, APBA1, FBLIM1, GDPGP1, TXLNA, CPNE8, YARS1, SEC14L5, FLNB, ARMC9, KCTD2, GSTT1
Column: cmh-2024-0047-Supplementary-Table-3.pdf-10-Unnamed_3

Genes (32): TEX11, MOSPD2, MIOX, TXNDC2, PUS3, RAB31, CRYBB1, FLAD1, CYP2J2, PACSIN3, UBQLN3, API5, NGB, SH3BP1, VCL, BASP1, XAGE2, SEC14L4, SYNGR1, DOK2, KCNK1, CCDC117, OXR1, ME3, HSPA1A, UBE2J1, OPLAH, TCP1, MARCKS, SULT2A1, RABL2A, AP1B1
Column: cmh-2024-0047-Supplementary-Table-3.pdf-11-Unnamed_3

Genes (33): TTC39A, CUTA, RTRAF, HSP90AB1, ECHDC1, PREP, USP13, IVNS1ABP, PGK2, UBXN7, PRB1, PRPS1L1, PAIP1, CCT4, HEPHL1, TUT1, WWP2, SEC14L2, CPNE4, KDM6A, CLP1, PHKA1, NFIX, PRMT3, CTDP1, NT5C2, MSRB2, ALDOA, ENTR1, AKT1, KHDC1L, SET, AKR1B10
Column: cmh-2024-0047-Supplementary-Table-3.pdf-12-Unnamed_3

Genes (24): HSD17B14, APBA2, YOD1, CRYBG2, IARS1, ZNF746, TH, SCRN1, PAK1, ALDH1L2, SHC1, HCN1, PDCD6IP, HSPA14, TPP2, SYCE2, CIB3, HECW2, INMT, LRRFIP1, UBE2Q1, ACOT12, RBMS3, SRGAP3
Column: cmh-2024-0047-Supplementary-Table-3.pdf-13-Unnamed_3

Paper: PMC11261229
